Gene lists read by software from the paper's tables and supplementary files (Rummagene). Names were converted to human gene symbols, whatever the organism studied; row order is not kept.

Genes (13): AR, ATM, BUB1B, FGFR3, IRF1, KLF6, KRAS, MLH1, MSH2, MSH6, PHB1, PMS2, PTPRJ
Column: srep00113.nxml--CAP
Caption: close attention must be paid to the protein pairs that have the high affinities. **Table 2**  Protein pairs with high AafATRMDM4MRE11AFASLGBLMSHC1MSH3TACC2H2AFXMUC1CNKSR1DMC1RFC1BUB3ERCC5MLH1FEN1RAD50RRAS2

Genes (18): BLM, BUB1, EFCAB6, ESR1, FER, FGFR4, HMGA2, ING4, MDC1, MLH1, MSH2, MSH3, MSH6, NBN, NRAS, PPP1R13L, RAD50, RFC1
Column: srep00113.nxml--CAP_CAPC

Genes (15): ATM, BRAF, BUB1, BUB1B, EGFR, FAS, IRF1, MSH2, MSH6, MUTYH, NRAS, PMS2, PTPRJ, RAD51, RAD54B
Column: srep00113.nxml--CAP_1

Genes (19): ATR, BLM, BUB3, CNKSR1, DMC1, ERCC5, FASLG, FEN1, H2AX, MDM4, MLH1, MRE11, MSH3, MUC1, RAD50, RFC1, RRAS2, SHC1, TACC2
Column: srep00113.nxml--CAP_CAPC_1

Paper: PMC3216595
